Gene lists read by software from the paper's tables and supplementary files (Rummagene). Names were converted to human gene symbols, whatever the organism studied; row order is not kept.

Genes (9): CAT, TLR4, SCD, IL5, SOD1, IL6, FASN, GAPDH, ACACA
Column: JAVAR-6-333.nxml--Gene
Caption: sequences, annealing temperature, accession number, and amplified PCR product size (bp) were represented in **Table 1**  Oligonucleotide primers sequence, accession number, annealing temperature, and PCR product size of the studied genesIL-5IL-6TLR4SOD1TollipACACAFASNSCDCATGAPDH

Paper: PMC6760502
